Paper: PMC8016976
Gene lists read by software from the paper's tables and supplementary files (Rummagene). Names were converted to human gene symbols, whatever the organism studied; row order is not kept.

Column: 41598_2021_86742_MOESM8_ESM.xlsx-Inflammation_response_genes-Unnamed_0
Caption: more in PWK and SPRET murine strains at resting/unstimulated macrophages56 (Fig. 8a, Supplementary Table **S7**)  Supplementary Table S7
Genes (19): CXCL8, FOS, FOSB, FOSL1, FOSL2, IL1A, IL1B, IL6, JUN, JUNB, JUND, NFKB1, NFKB2, PTGS1, PTGS2, REL, RELA, RELB, TNF

Column: 41598_2021_86742_MOESM8_ESM.xlsx-Type_1_IFN_response_genes-Unnamed_0
Caption: more in PWK and SPRET murine strains at resting/unstimulated macrophages56 (Fig. 8a, Supplementary Table **S7**)  Supplementary Table S7
Genes (31): GBP1, IFI16, IFI27, IFI27L1, IFI27L2, IFI30, IFI35, IFI44, IFI44L, IFI6, IFIH1, IFIT1, IFIT2, IFIT3, IFIT5, IFITM1, IFITM2, IFITM3, IFITM5, IFNB1, IGLL1, IRF2, IRF7, IRF8, JCHAIN, MX1, MX2, OAS1, OAS2, OAS3, OASL

Column: 41598_2021_86742_MOESM8_ESM.xlsx-Pan_gene_regulatory_network_TFs-Unnamed_0
Caption: more in PWK and SPRET murine strains at resting/unstimulated macrophages56 (Fig. 8a, Supplementary Table **S7**)  Supplementary Table S7
Genes (90): AHCTF1, ARID3A, ATF1, ATF3, ATF4, BCL6, BHLHE40, BHLHE41, CEBPA, CEBPB, CEBPD, CEBPG, CIC, CREBZF, CTCF, DBP, E2F2, EGR1, EGR2, EGR3, ELF2, ELF4, ELK1, ELK4, ESRRA, ETV3, FOSL2, FOXJ2, FOXK1, FOXO4, FOXP1, GABPA, HBP1, HLX, HMG20B, HMGA2, HOXB4, ID2, IRF3, IRF5, IRF7, IRF9, JUN, JUNB, JUND, KLF4, KLF9, MAFB, MAFG, MAFK, MAX, MBD1, MECP2, MITF, MLX, MLXIP, MNT, MYC, NFE2L2, NR2F6, POU2F2, POU6F1, RARA, RARG, RELA, RUNX1, RXRA, RXRB, SOX4, SP1, SP100, SP110, SREBF1, SREBF2, SRF, STAT3, STAT6, TCF12, TCF3, TEF, TGIF1, TP53, USF1, USF2, XBP1, ZBTB1, ZBTB12, ZBTB3, ZBTB7B, ZKSCAN1

Column: 41598_2021_86742_MOESM8_ESM.xlsx-Immune_system_genes-Unnamed_0
Caption: more in PWK and SPRET murine strains at resting/unstimulated macrophages56 (Fig. 8a, Supplementary Table **S7**)  Supplementary Table S7
Genes (727): AACS, ABCC1, ABR, ACP5, ACSL4, ACTG1, ACTR2, ACTR3, ACVRL1, ADA, ADAM15, ADAM17, ADAM9, ADAR, ADCY7, ADGRG3, ADRB1, AEN, AGBL5, AIDA, AK6, ALAD, ALOX5AP, AMPD3, ANAPC15, ANAPC5, ANG, ANXA1, ANXA3, AOAH, APPL2, ARFGEF3, ARG1, ARHGAP18, ARHGAP25, ARHGDIB, ARHGEF6, ARHGEF7, ARMC10, ARMC6, ARRB1, ARRB2, ARRDC3, ASPM, ATAD5, ATOX1, ATP2A2, ATP2B4, ATP5IF1, AURKA, AURKB, B2M, B3GNT2, BACE1, BATF2, BAX, BBC3, BCL3, BCL6, BEX1, BID, BIRC5, BLNK, BLOC1S6, BNIP3, BORA, BRCA1, BST2, BTG2, BUB1, C5AR2, CACNA1A, CACYBP, CALM1, CALR, CAMK1D, CASP2, CASP3, CAST, CAT, CAV1, CBLB, CBX8, CCDC88B, CCL3, CCL4, CCNA2, CCNB1, CCNB2, CCND1, CCND2, CCND3, CCNE1, CCNF, CCNG1, CCR2, CCR5, CCRL2, CCSAP, CD2, CD200, CD28, CD300LF, CD40, CD47, CD48, CD74, CD79B, CD81, CD99L2, CDC23, CDC25B, CDC42EP4, CDC7, CDCA8, CDK2, CDKN2C, CDKN2D, CEBPD, CEBPE, CENPE, CENPF, CENPH, CENPQ, CENPT, CENPW, CENPX, CFLAR, CHAF1A, CHAF1B, CHCHD4, CHEK1, CHP1, CHTF18, CIDEB, CITED2, CKAP2, CKAP5, CKS1B, CLEC1B, CLEC4D, CLEC4E, CLIC1, CLN8, CLSPN, CMTM3, CNN2, COL18A1, COPS5, COQ7, CORO1A, CPEB2, CSF1, CST3, CTNNBIP1, CTSC, CTSH, CTSL, CTSS, CUEDC2, CXCL16, CXCL3, CXCR3, CYFIP1, CYSLTR1, DAG1, DAPK1, DAXX, DBF4, DCTPP1, DDB2, DDIT3, DDX60, DEK, DHRS3, DMPK, DNA2, DNAJB9, DNMT3A, DOCK11, DOCK8, DONSON, DPYSL2, DSN1, DST, DTX3L, DUSP8, DVL1, E2F1, E2F2, ECT2, EID2, EIF2AK2, EMP2, ENDOG, ENHO, ENPP4, ENTPD1, EPAS1, EPS8, ERAP1, ERI2, ESCO2, EVI2B, EVL, EXOSC6, EZH2, FAAP24, FABP5, FAM20C, FANCA, FANCD2, FANCE, FANCF, FASN, FAU, FBXL15, FBXO5, FCER1G, FCGRT, FDPS, FEM1B, FEN1, FES, FGD3, FGD4, FGFBP3, FGFRL1, FIGNL1, FKBP1B, FOXM1, FOXP1, FUBP1, FYB1, FYN, FZD5, G0S2, GADD45A, GADD45B, GADD45G, GAS6, GBA1, GBP2, GBP5, GBP7, GCH1, GCNT1, GDPD5, GEN1, GINS2, GINS4, GMNN, GNA12, GPR18, GPR35, GPR68, GPSM2, GPX1, GPX4, GPX7, GRK2, GSTM2, H1-4, H4C16, HAUS4, HAUS5, HCAR2, HCK, HCLS1, HCST, HELLS, HERC6, HERPUD1, HFE, HINFP, HIPK2, HLX, HMGA1, HMGB1, HMGB3, HMGCR, HMGN1, HMOX1, HNRNPH1, HP, HRAS, HSP90AA1, HSP90B1, HSPA1A, HSPA5, HSPH1, HYOU1, ID2, IDH1, IER5, IFIH1, IFITM2, IKBKE, IL10RA, IL18BP, IL1B, IL1RN, IL2RG, INCENP, INHBA, INSL3, IRAK1BP1, IRAK3, IRAK4, IRF1, IRF5, IRF8, ITGA6, ITGAV, ITGB2, ITGB7, ITM2C, ITPRIP, JARID2, JUN, KANK2, KAT2A, KCTD11, KIF20B, KIF22, KIF2C, KLF10, KNL1, KNSTRN, KNTC1, KPNB1, LAMTOR1, LAMTOR3, LANCL2, LARP7, LAT2, LBH, LCN2, LCP2, LDLR, LDLRAP1, LFNG, LGALS8, LGMN, LIG1, LMNA, LMNB1, LMO4, LPXN, LRP1, LRRC14, LRWD1, LST1, LY86, LY9, LY96, LYL1, LYNX1, LZTS2, MAD2L1, MAFB, MAP3K8, MAP3K9, MAP4K2, MAPK11, MASTL, MBD4, MBD5, MCL1, MCM10, MCM2, MCM3, MCM4, MCM5, MCM6, MCM7, MDM2, MEF2A, MEFV, MEN1, MGME1, MILR1, MIS12, MIS18A, MIS18BP1, MKI67, MKS1, MLH1, MLKL, MMP14, MMP9, MORF4L2, MR1, MSH6, MSRB1, MSRB2, MTFR1, MTHFR, MUTYH, MYBL2, MYD88, MYEF2, MZT1, NACC2, NADK, NAMPT, NASP, NCAPD2, NCAPG2, NCAPH, NCF1, NCOA7, NDC80, NDE1, NDUFA12, NECTIN1, NEK8, NENF, NFATC2, NFE2L1, NFKB1, NFKBIZ, NHERF1, NLGN2, NLRC5, NLRP3, NMI, NOC2L, NONO, NPM1, NPRL2, NR1D1, NR1D2, NRP2, NSL1, NSMCE4A, NUCB2, NUDT1, NUDT16L1, NUF2, NUSAP1, ODC1, ORC6, ORM1, OSGIN2, OTULIN, P2RX7, P2RY1, P2RY14, P2RY6, PARP10, PARP3, PARP9, PCLAF, PCNA, PDE1B, PDE2A, PDGFA, PDGFB, PDIA3, PF4, PIDD1, PIF1, PIH1D1, PIK3AP1, PIK3CG, PIM2, PKD2, PLA2G7, PLAGL2, PLD2, PLEKHN1, PLK1, PLOD1, PMF1, PML, PNPT1, POLD1, POLD2, POLE, POLH, POR, POU2F2, PRC1, PRDX1, PRDX2, PRDX5, PREX1, PRIM1, PRMT1, PRNP, PRR11, PSEN2, PSMB10, PSMB8, PSMB9, PSMC3IP, PSMC6, PSME1, PSME2, PSRC1, PTBP3, PTGDR2, PTGER4, PTGES, PTGIR, PTGS1, PTGS2, PTPN6, PTPRJ, PTPRS, PTTG1, PYCARD, RAC2, RACGAP1, RAD21, RAD51, RAD9A, RALGPS1, RANBP1, RAP1B, RAP1GAP, RAP2B, RAPGEF2, RASGEF1A, RASGRP4, RASSF1, RASSF2, RBBP7, RBL1, RBM38, RBPJ, RFC3, RFC4, RFC5, RFWD3, RGS14, RGS16, RGS18, RGS2, RHBDF2, RHOB, RHOH, RIOK3, RMI2, RNASE6, RNASEL, RNF7, RO60, ROGDI, RPA1, RPA2, RPL13, RPL23A, RPL24, RPL26, RPL31, RPL36A, RPL39, RPS15A, RPS19, RPS24, RPS27L, RPS29, RPS6, RPS8, RRAGA, RRAS, RRM1, RRM2, RRS1, RYK, S100A8, S1PR1, SAMHD1, SAMTOR, SAPCD2, SASH1, SASS6, SCAMP5, SCARF1, SCN1B, SDC4, SDCBP, SEC61B, SELENON, SEMA4C, SERINC3, SERP1, SERPINE2, SESN1, SGK1, SGK3, SH3BP1, SHISA5, SIDT2, SIGMAR1, SIPA1L2, SKA2, SKA3, SKIL, SLBP, SLC11A1, SLC11A2, SLC39A4, SLC40A1, SLC7A11, SLC8B1, SLC9B2, SLPI, SMAD1, SMC2, SMC4, SNX10, SOCS1, SOD1, SOD2, SORD, SOX7, SP100, SP110, SPDL1, SPN, SPPL2A, SPRED1, SRGN, STAP1, STIL, STING1, STMN1, STXBP1, SUSD6, SUV39H1, SWAP70, SYP, TACC3, TAF9, TAL1, TAP1, TAP2, TAPBP, TAPBPL, TARDBP, TBC1D10C, TBK1, TBKBP1, TFRC, TGM2, THRA, TIMELESS, TIMP1, TIMP2, TIPIN, TK1, TLR2, TLR4, TLR7, TMC8, TMEM176A, TMEM64, TNF, TNFAIP3, TNFRSF14, TNFSF10, TNFSF14, TNIP1, TNIP3, TNK1, TOMM7, TOP2A, TOPBP1, TPM1, TPX2, TRAF1, TRAFD1, TREM1, TRIAP1, TRIB1, TRIM14, TRIM21, TRIM25, TRIM26, TRIM68, TRIM8, TRIP6, TSPAN14, TSPO, TUBA1A, TUBA1B, TUBA1C, TUBB4B, TUBB6, TUBG1, TWF1, TXNIP, UBA5, UBB, UBE2C, UFM1, UNG, UPP1, USP1, USP18, USP25, USP45, VAPB, VASP, VAV1, VEGFA, VKORC1, VWF, WDHD1, WNK1, WWP1, XAF1, ZBED3, ZBTB32, ZBTB4, ZBTB42, ZBTB7B, ZC3H12A, ZFP36, ZFP36L1, ZFP36L2, ZRANB3, ZW10, ZWILCH

Column: 41598_2021_86742_MOESM3_ESM.xlsx-High_Connectivity_TFs_Pathways-Genes
Caption: 8357 nodes (genes) and 63,130 edges (pairs/connections) (Supplementary Fig. S1a, Fig. 3a, Supplementary Table **S2**)  Supplementary Table S2
Genes (9): BHLHE40, EGR1, IRF7, IRF9, MECP2, POU2F1, RARG, RORA, STAT3
